Paper: PMC10094729
Source: Rummagene, which extracts columns of genes from supplementary tables. Genes are given as human symbols even where the study used another organism, and not in the table's order.

Column: ijms-24-06346.nxml--Parameters
Caption: levels changes in the studied irradiated and non-irradiated MSCs groups 9 days after irradiation (**Table 1**)  The results of MSCs immunophenotyping 9 days after irradiation% of Positive CellsCD45CD90CD105CD34CD73HLA-DRCD44
Genes (5): CD34 CD44 NT5E PTPRC THY1
